Paper: PMC13804741
Gene lists read by software from the paper's tables and supplementary files (Rummagene). Names were converted to human gene symbols, whatever the organism studied; row order is not kept.

Column: v1.xml-Table_4-Target_Name
Genes (8): STAT3, TNF, AKT1, SRC, TP53, IL6, EGFR, IL1B
